Paper: PMC7377892
Source: Rummagene, which extracts columns of genes from supplementary tables. Genes are given as human symbols even where the study used another organism, and not in the table's order.

Column: aging-12-103384-s003..xlsx-hAMSCs-CM_high_expression-Other-Gene_name
Caption: hAMSCs secrete proteins that also promote migration of keratinocytes. The results of GO analysis (**Supplementary Table 1**)
Genes (17): CCN1, CDH2, CTHRC1, DCN, GPC1, GSTO1, HTRA1, IGFBP4, INHBA, LTBP1, MMP14, NRP1, PEA15, RPS7, SERPINE1, SERPINE2, SOD2

Column: aging-12-103384-s003..xlsx-UP-wound_healing-Gene_name
Caption: hAMSCs secrete proteins that also promote migration of keratinocytes. The results of GO analysis (**Supplementary Table 1**)
Genes (29): ANXA5, CCN1, CDH2, COL12A1, COL1A2, COL3A1, COL4A1, COL4A2, COL6A1, CTHRC1, DCN, EXT1, INHBA, LGALS1, LOXL2, MATN2, MMP14, MYH9, MYL9, NRP1, PDGFD, PLOD1, POSTN, PROCR, RPS7, SERPINE1, SERPINE2, SERPINH1, TIMP1

Column: aging-12-103384-s003..xlsx-UP-cell_differentiation-Gene_name
Caption: hAMSCs secrete proteins that also promote migration of keratinocytes. The results of GO analysis (**Supplementary Table 1**)
Genes (30): B4GAT1, CCN1, CDH2, COL12A1, COL3A1, COL4A1, COL4A2, COL6A1, CTHRC1, EFEMP1, EXT1, GLO1, GPC1, HTRA1, INHBA, LGALS1, LOXL2, MAP1B, MATN2, MMP14, MYH9, NRP1, POSTN, RPS7, SERPINE2, SERPINF1, SERPINH1, SPOCK1, SPON2, VCAN

Column: aging-12-103384-s003..xlsx-UP-response_stress-Gene_name
Caption: hAMSCs secrete proteins that also promote migration of keratinocytes. The results of GO analysis (**Supplementary Table 1**)
Genes (44): ANXA5, C3, CCN1, CHID1, COL1A2, COL3A1, COTL1, CXCL3, DCN, GLUL, HTRA1, IGFBP4, IGFBP7, INHBA, LGALS1, LGALS3BP, LOXL2, MATN2, MMP14, MYDGF, MYH9, MYL9, NRP1, PDGFD, PDIA4, PDIA6, PEA15, PLOD1, PLOD2, POSTN, PROCR, PTX3, SERPINA3, SERPINB6, SERPINE1, SERPINE2, SERPINF1, SERPINH1, SOD2, SPON2, SRPX, TIMP1, TXNDC5, TXNRD1

Column: aging-12-103384-s003..xlsx-UP-locomotion-Gene_name
Caption: hAMSCs secrete proteins that also promote migration of keratinocytes. The results of GO analysis (**Supplementary Table 1**)
Genes (27): B4GAT1, CCN1, CDH2, COL1A2, COL3A1, CTHRC1, CXCL3, DCN, EXT1, GPC1, INHBA, LOXL2, MATN2, MMP14, MYH9, NRP1, PDGFD, POSTN, PROCR, SERPINE1, SERPINE2, SERPINF1, SPOCK1, SPON2, SRPX2, TIMP1, VCAN

Column: aging-12-103384-s003..xlsx-UP-cell_growth-Gene_name
Caption: hAMSCs secrete proteins that also promote migration of keratinocytes. The results of GO analysis (**Supplementary Table 1**)
Genes (42): ADAMTS1, B4GAT1, C3, CCN1, CDH2, COL3A1, COL4A1, COL4A2, COLQ, CTHRC1, CXCL3, DCN, EFEMP1, EXT1, GLUL, GPC1, HTRA1, IGFBP4, IGFBP7, INHBA, LGALS1, LOXL2, MAP1B, MATN2, MMP14, MYDGF, MYH9, NRP1, P3H1, PDGFD, POSTN, PPIB, RPS7, SERPINE1, SERPINE2, SERPINF1, SOD2, SPOCK1, SPON2, SRPX, SRPX2, TIMP1

Column: aging-12-103384-s003..xlsx-UP-About_inflammation-Gene_name
Caption: hAMSCs secrete proteins that also promote migration of keratinocytes. The results of GO analysis (**Supplementary Table 1**)
Genes (20): C3, CHID1, COL1A2, CXCL3, GLO1, GPC1, IGFBP4, INHBA, LGALS1, MMP14, MYH9, NRP1, PDGFD, POSTN, PROCR, PTX3, SERPINA3, SERPINE1, SERPINF1, SPON2

Column: aging-12-103384-s003..xlsx-UP-About_vas-Gene_name
Caption: hAMSCs secrete proteins that also promote migration of keratinocytes. The results of GO analysis (**Supplementary Table 1**)
Genes (25): ANXA5, C3, CCN1, CDH2, COL1A2, COL3A1, COL4A1, COL4A2, DCN, GLO1, INHBA, LGALS1, LOXL2, LTBP1, MMP14, MYDGF, MYH9, MYL9, NRP1, PDGFD, PROCR, SERPINE1, SERPINE2, SERPINF1, SRPX2

Column: aging-12-103384-s003..xlsx-hAESCs-CM_high_expression_ALL-Gene_name
Caption: hAMSCs secrete proteins that also promote migration of keratinocytes. The results of GO analysis (**Supplementary Table 1**)
Genes (43): ADD1, ANXA2, ANXA3, ANXA4, AOC3, C4B, CHMP1A, CLU, COPS5, ERP29, EYA1, EZR, FLNB, FNTA, GNAO1, GSN, HP, HPX, IL1RAP, KIF5B, LAMA3, LAMB3, LAMC2, MAP2K1, MAPK3, MINPP1, NACA, NPEPPS, PDLIM1, PSMB4, PSMB6, PSMD6, RAD23B, RPS27L, S100A4, S100A6, SCFD1, SFN, SRI, TGM2, TUBA4A, VAMP2, YWHAZ

Column: aging-12-103384-s003..xlsx-differentiation-Gene_name
Caption: hAMSCs secrete proteins that also promote migration of keratinocytes. The results of GO analysis (**Supplementary Table 1**)
Genes (6): ANXA4, EYA1, EZR, FLNB, MAP2K1, SFN

Column: aging-12-103384-s003..xlsx-response-Gene_name
Caption: hAMSCs secrete proteins that also promote migration of keratinocytes. The results of GO analysis (**Supplementary Table 1**)
Genes (14): ANXA2, ANXA3, C4B, CHMP1A, CLU, FNTA, GSN, HP, KIF5B, MAP2K1, MAPK3, PSMB4, SRI, TGM2

Column: aging-12-103384-s003..xlsx-cell_cycle-Gene_name
Caption: hAMSCs secrete proteins that also promote migration of keratinocytes. The results of GO analysis (**Supplementary Table 1**)
Genes (13): C4B, CHMP1A, CLU, EYA1, EZR, MAP2K1, MAPK3, PSMB4, PSMB6, PSMD6, RPS27L, SFN, TUBA4A

Column: aging-12-103384-s003..xlsx-inflammation-Gene_name
Caption: hAMSCs secrete proteins that also promote migration of keratinocytes. The results of GO analysis (**Supplementary Table 1**)
Genes (15): ADD1, ANXA2, ANXA3, AOC3, C4B, CLU, HP, HPX, IL1RAP, MAP2K1, MAPK3, PSMB4, PSMB6, PSMD6, TGM2

Column: aging-12-103384-s003..xlsx-growth-Gene_name
Caption: hAMSCs secrete proteins that also promote migration of keratinocytes. The results of GO analysis (**Supplementary Table 1**)
Genes (22): ADD1, ANXA2, ANXA3, ANXA4, CLU, EYA1, EZR, FLNB, GSN, KIF5B, LAMA3, LAMB3, LAMC2, MAP2K1, MAPK3, MINPP1, NACA, S100A4, S100A6, SCFD1, SFN, TGM2

Column: aging-12-103384-s003..xlsx-aging-Gene_name
Caption: hAMSCs secrete proteins that also promote migration of keratinocytes. The results of GO analysis (**Supplementary Table 1**)
Genes (23): ANXA2, C4B, CLU, COPS5, ERP29, EYA1, EZR, GNAO1, GSN, HP, HPX, MAP2K1, MAPK3, NPEPPS, PDLIM1, PSMB4, PSMB6, PSMD6, RAD23B, RPS27L, SCFD1, SFN, TGM2

Column: aging-12-103384-s003..xlsx-migration-Gene_name
Caption: hAMSCs secrete proteins that also promote migration of keratinocytes. The results of GO analysis (**Supplementary Table 1**)
Genes (13): ANXA2, EZR, GNAO1, GSN, KIF5B, MAP2K1, MAPK3, NPEPPS, SCFD1, SFN, SRI, VAMP2, YWHAZ
